Paper: PMC8664523
Source: Rummagene, which extracts columns of genes from supplementary tables. Genes are given as human symbols even where the study used another organism, and not in the table's order.

Column: CMMM2021-1498431.nxml--Name
Caption: the top 30 nodes ranked in the descending order of degree are displayed in **Table 1**  The topological characteristics of the top 30 nodes with the greatest degree in the 165 overlapping DEG-based PPI network shown in Figure 2(b), ranked in the descending order of degreeAPPSUMO1GABARAPL1SRCCSNK2BOFD1CDK4AP2M1TUBA1CNUDCACTN1RPL17SHFM1ITGB1U2AF1UBCPDLIM7TAGLN2NR4A1PSMB5HMGB1FKBP8SSBP1PSMB2SNX3PTPN12UNC45ATPM4NMIEIF2S2
Genes (29): ACTN1 AP2M1 APP CDK4 CSNK2B EIF2S2 FKBP8 GABARAPL1 HMGB1 ITGB1 NMI NR4A1 NUDC OFD1 PDLIM7 PSMB2 PSMB5 PTPN12 RPL17 SNX3 SRC SSBP1 SUMO1 TAGLN2 TPM4 TUBA1C U2AF1 UBC UNC45A
